Paper: PMC9747877
Gene lists read by software from the paper's tables and supplementary files (Rummagene). Names were converted to human gene symbols, whatever the organism studied; row order is not kept.

Column: 10.1177_03000605221139555.pdf-1-Unnamed_0
Genes (17): CCL17, CCL22, CCL7, CCL26, CCL1, CCL11, CXCL8, IL2, CX3CL1, CXCL6, CXCL16, CCL13, CXCL1, CXCL5, CCL21, CCL15, CCL19
